Paper: PMC10731026
Gene lists read by software from the paper's tables and supplementary files (Rummagene). Names were converted to human gene symbols, whatever the organism studied; row order is not kept.

Column: Table_1.docx-0-Gene
Caption: (IL)-1, IL-6, IL-23 and IL-17 was also examined via qRT-PCR (primers are presented in **Supplementary Table 1**)  Click here for additional data file
Genes (8): GAPDH, IFI44, IFIT1, IL17A, IL23A, IL6, MX1, TNF
